Gene lists read by software from the paper's tables and supplementary files (Rummagene). Names were converted to human gene symbols, whatever the organism studied; row order is not kept.

Genes (10): ACE2 BCL2A1 IRAK2 ITGA5 JAK2 NLRP3 NRIP1 SIRT1 SOCS3 TLR4
Column: fimmu-16-1570128.nxml-Table_1-Micro_RNA

Paper: PMC12507827
